Paper: PMC10943130
Source: Rummagene, which extracts columns of genes from supplementary tables. Genes are given as human symbols even where the study used another organism, and not in the table's order.

Column: 41467_2024_Article_46408.nxml-Table_1-Sample
Genes (22): STAT3, ETV5, PTPRG, RUBCN, WARS1, PKNOX1, CBLL1, LIN9, SAE1, NOD1, CLASP2, ZMYM4, CCAR1, PPP2R3A, TOPBP1, CTSB, PAFAH1B2, PDIA3, CDC73, CTNNB1, CEP57L1, GAS7

Column: 41467_2024_Article_46408.nxml-Table_2-Gene_ID; 41467_2024_46408_MOESM1_ESM.pdf-39-Unnamed_0; 41467_2024_46408_MOESM7_ESM.xlsx-Suppl_Data_4-Supplementary_Data_4_HLA-I_peptide_binding_prediction_in_the_Lung_Cohort_NetMHCpan_-_4_1
Genes (17): HSP90AB1, ANKRD10, YAP1, BABAM1, NFKB1, PPP2R3A, ZMYM4, LIAS, SAE1, PTPRG, ABCC1, SCRN1, SNX6, CTNNB1, NPLOC4, TOPBP1, EIF4B

Column: 41467_2024_46408_MOESM1_ESM.pdf-58-Unnamed_0
Genes (7): TOPBP1, PKNOX1, CDC73, COP1, ETV5, CTNNB1, PTPRG

Column: 41467_2024_46408_MOESM2_ESM.pdf-4-Unnamed_1
Genes (8): PDIA3, TOPBP1, SPTAN1, ZNF512B, ZMYM4, PPP2R3A, REPS2, SAE1

Column: 41467_2024_46408_MOESM4_ESM.xlsx-Suppl_Data_1-Supplementary_Data_1_CircRNA-derived_peptides_overlapping_the_BSJ_encoding_region_detected_in_T1185B_upon_MG312_and_IFNγ_treatments
Genes (22): STAT3, RUBCN, GAS7, CTNNB1, PAFAH1B2, CTSB, SAE1, FAM20B, PTP4A2, MFSD12, LIN9, NOD1, PKNOX1, CBLL1, ANXA6, NDUFA8, CDC73, COP1, ABI1, ZNF17, PTPRG, TUBG1
